Source: Rummagene, which extracts columns of genes from supplementary tables. Genes are given as human symbols even where the study used another organism, and not in the table's order.

Genes (8): F7, F8, CD1D, F3, F5, CD1C, F2, ATP5PF
Column: pathogens-11-00460.nxml--Prime
Caption: analysis. Detailed information on the primers used in this study can be seen in **Table 1**  The information of primersF1R1F2R2F3F4R3F5R5F6R6F7R7F8R8

Paper: PMC9031646
